Paper: PMC11551872
Source: Rummagene, which extracts columns of genes from supplementary tables. Genes are given as human symbols even where the study used another organism, and not in the table's order.

Column: main.nxml-Table_2-Protein
Genes (19): NEGR1 ALDOB LEP CES1 ACY1 ART3 GLTPD2 FABP4 FABP3 TGFBR3 KCNA10 SSR1 IGDCC4 TREM2 FBP1 ADSS1 PLAT GPD1 SOST

Column: mmc1.pdf-0-Protein
Genes (14): LEP GPD1 FBP1 SOST PLAT TREM2 ADSS1 ACY1 FABP3 IGDCC4 FABP4 CES1 NEGR1 ALDOB

Column: mmc1.pdf-1-KCNA10
Genes (15): LECT2 GLTPD2 INS MANSC1 HTRA1 CPB1 CRP COL1A1 TGFBR3 TREM2 DLL4 SSR1 GSTA1 WFIKKN2 ART3

Column: mmc1.pdf-2-SCG3
Genes (17): TSEN15 GHR ADGRD1 APOE IGFBP2 ART3 TAGLN NOTCH1 MUSK CDH1 BCDIN3D SCUBE1 CTSD FABP4 APOC3 SELL PRSS2

Column: mmc1.pdf-3-TNXB
Genes (17): CRELD1 CHCHD7 OTC EPHB6 DSG2 MSMP CDCP1 GPD1 AKR7A3 BOC IGFBP2 RGMB ADAMTS1 EPHA4 LIPG CILP2 AKR1D1

Column: mmc1.pdf-4-VOPP1
Genes (17): ADH4 RARRES2 ENPP5 APOE HSPA1A UGT1A6 TFPI DCUN1D1 SFRP5 SELPLG CHAD GUSB INHBC KIT SDC3 SIGLEC7 TAGLN

Column: mmc1.pdf-5-SFTPB
Genes (16): ADH1A FTMT CPM DKK2 CDH1 FAH ASL IL1RAP IL1RN IGFBP2 FGFR1 CDH5 AGER PRCP ATXN10 IL36A

Column: mmc1.pdf-8-GPD1
Genes (16): CRP PRSS2 CDH1 WFIKKN2 COL1A1 FBP1 ART3 KCNA10 NEGR1 DLL4 GLTPD2 TREM2 SSR1 MUSK CGA MANSC1

Column: mmc1.pdf-9-SCG3
Genes (15): TGFBR3 HTRA1 SELL TREM2 CRELD1 GSTA1 LECT2 ADGRD1 FABP4 GHR BCDIN3D IGFBP2 APOC3 ART3 APOE

Column: mmc1.pdf-10-TAGLN
Genes (14): LIPG INHBC GUSB UGT1A6 TSEN15 CHAD GPD1 GSTA1 CHCHD7 SCUBE1 MSMP DCUN1D1 IGFBP2 DSG2

Column: mmc1.pdf-11-RGMB
Genes (16): BOC NOTCH1 APOE CDCP1 EPHB6 VOPP1 SFRP5 EPHA4 IGFBP2 SELPLG TAGLN DKK2 ADAMTS1 TNXB CILP2 SDC3

Column: mmc1.pdf-13-Protein_name
Genes (7): TAGLN CILP2 NOTCH1 INHBC MANSC1 TNXB CDH5

Column: mmc1.pdf-15-Exposure
Genes (8): NOTCH1 INHBC TAGLN HTRA1 RARRES2 TNXB CILP2 MANSC1

Column: mmc1.pdf-16-Protein
Genes (10): FABP4 FABP3 FBP1 IGDCC4 LEP SOST ALDOB ACY1 PLAT CES1
